Paper: PMC3426285
Source: Rummagene, which extracts columns of genes from supplementary tables. Genes are given as human symbols even where the study used another organism, and not in the table's order.

Column: v1.xml-Table_1-Gene_symbol
Genes (36): ADAM28, CCN2, CD24, CHAD, CHST3, COL11A2, COL2A1, COL9A1, COMP, CSPG4, DDR1, DST, EGF, FMOD, FN1, FOSB, HAPLN1, ITGA3, ITGBL1, KRT13, KRT15, KRT18, KRT19, KRT8, MATN1, MATN3, MMP13, MMP19, MMP3, MMP9, MUC1, PTH1R, S100P, SDC4, SOX9, TBXT
